Gene lists read by software from the paper's tables and supplementary files (Rummagene). Names were converted to human gene symbols, whatever the organism studied; row order is not kept.

Genes (8): POP1, POP4, RPP14, RPP21, RPP25, RPP30, RPP38, RPP40
Column: biomolecules-06-00027.nxml--Unnamed_3
Caption: hPOP1 and 5, seven of which are homologous to the protein subunits in yeast (**Table 1**)  Conservation of RNase P protein components across the domains of life. RnpA proteins from various Bacteria share homology to each other, but not to archaeal or eukaryotic proteins. Archaeal and eukaryotic nuclear RNase P proteins share sequence homology with proteins on the same row. Protein-only RNase P components do not share homology with any of the RNA-based RNase P protein componentsPlanthPOP5RPP29RPP30RPP21RPP38hPOP1RPP25RPP20RPP14RPP40

Paper: PMC4919922
